Paper: PMC6274550
Source: Rummagene, which extracts columns of genes from supplementary tables. Genes are given as human symbols even where the study used another organism, and not in the table's order.

Column: molecules-21-00438.nxml--Proteins
Caption: of 8 proteins with endogenous ligands were obtained from the Protein Data Bank (PDB) (**Table 6**)  The abbreviations, full names and PDB numbers of 8 proteinsGLUD1GLULGLSGAD1CTHATP1B3GOT2HP
Genes (8): GOT2, GLS, CTH, GLUL, GLUD1, GAD1, HP, ATP1B3
